Source: Rummagene, which extracts columns of genes from supplementary tables. Genes are given as human symbols even where the study used another organism, and not in the table's order.

Genes (36): TNFRSF11B, CFLAR, XIAP, STAT1, CISH, CXCR4, CNTFR, CBL, CD200, MAP3K14, TNFRSF9, CAPN2, LEP, EP300, CASP9, PRKCA, IRAK1, PNP, IL11, PTPN6, BCL2L1, MYD88, ITGB2, VAMP4, GRB2, CXCL14, NFKBIA, TUBB, LEPR, EGFR, CASP3, AKT1S1, C1R, FOS, MYC, MAP2K6
Column: viruses-10-00135.nxml--Gene_Name
Caption: profiles to identify genes that are involved in the immune response and signal transduction (**Table 7**)  Representative immune-related genes that are differentially expressed after reovirus infectionT-cell receptor signaling pathwayRasSNARE interactions in vesicular transportVAMP4Nicotinate and nicotinamide metabolismPNPNRK1_2PhagosomeATPeV0ATUBBC1RITGB2MRCJak-STAT signaling pathwaySTAT1CBLSHP-1GRB2EP300CISHMYCBCL2L1Toll-like receptor signaling pathwayPIK3CMYD88IRAK1NFKBIAMAP2K6P38FOSCytokine-cytokine receptor interactionCXCR4CXCL14IL11CNTFRLEPLEPREGFRTNFRSF11BTNFRSF9ApoptosisTNFRSF10MAP3K14CAPN2CFLARXIAPCASP3CASP9mTOR signaling pathwayPIK3RPRKCAAKT1S1AMPK

Paper: PMC5869528
